Paper: PMC5288239
Source: Rummagene, which extracts columns of genes from supplementary tables. Genes are given as human symbols even where the study used another organism, and not in the table's order.

Column: oncotarget-07-54010.nxml--Modulator
Caption: data implicate pivotal roles for ER stress and the UPR in stem cells (Figure **1**)  List of ER stress and UPR modulators in stem cellADAR1ASK1ATF6Bmi1BMP-2C/EBPβCreld2DOT1LDppa5ELANEERp44GalR3Grp78GRP78HSP90IRE1aPERKRCAD/Ufl1Runx1SEL1LSMN1TAUUFBP1Wfs1XBP1
Genes (13): ADAR ATF6 DDRGK1 DOT1L EIF2AK3 ELANE ERN1 HSPA5 MAP3K5 MAPT SEL1L SMN1 XBP1
